Paper: PMC4148386
Source: Rummagene, which extracts columns of genes from supplementary tables. Genes are given as human symbols even where the study used another organism, and not in the table's order.

Column: mmr-10-04-1800.nxml--A_Upregulated_genes
Caption: a two-fold change as the threshold, including 167 upregulated genes and 96 downregulated genes (**Table I**)  Differentially expressed genes in neutrophil gelatinase-associated lipocalin overexpressing EC109 esophageal squamous cell carcinoma cells, compared with control cellsGene symbolLCN2BC034319CGREF1SLC1A3CLGNSECTM1POPDC3FNDC6FXYD3KLK10CHST2UBDLGALS8DEFB1PLEKHA4CSAG1SPINK5C1orf38RPSAP10PCDHB5DUSP26DDX58LMO2CFBFOXN4BTN3A3BF514799AGRNKIAA0657GLRXNAALAD2LOC389772DACH1TP73LTCEAL2PADI1DYSFMETTL7ASERPINA5POF1BSAMD9LMGC16075RASGEF1ARBP4IPO13TTTY22HIST1H1CC15orf59HERC6PLK2CSAG3AIFI27DOCK11BLOC1S1SLC22A4IFIH1C3ABCA1OASLZMAT1UNC5BFBP1HIST1H2BKCAMSAP1L1PFTK1HIST1H1EIFIT2KYNURADILIFIT1PPAPDC3HIST1H2BCCA8AREGADD3AF264621TDRD9LOC375010BX115350GRAMD1CSEPP1ALPPL2SMIM1LOC391566SAA1AKR1C3HIST2H2AAIFI44REEP6PREX1S100A3SOX2C9orf9H2BFSRIMS4HIST1H2BHHIST1H2BFPSMB9HIST1H2BEFLJ20035CSTAHIST1H2BBDIO3OSHIST1H2BMNID67FAM31CHKDC1HIST1H2BLPLSCR4HIST1H2BDHIST1H2BIRAD9BBTN3A1HIST1H3DHERC5TSGA2BC021677HIST1H2BGGPNMBPLBD1PAG1G1P2TPOHIST1H2BNA2MCACNA1DAGTNANOS1SLC5A10CASP1FAM26FPSD3KARCA1CR596233HIST1H2BOAPOL3BC043357CXorf48HIST2H2ACAF074986HIST1H2ADIGFL2C1RLTAF11PHEXMGC45474ABCG2ADPRHL1HIST1H2AGOSTbetaPOPDC2RHBDL4GPR126TFCP2L1PJA1BBS5HRASLSC18orf56PLCG2MIB2KRASB, Downregulated genesCHST6ZNF521IFI16DIAPH2SEMA5ACENTA2CPMKAL1DCNCXXC4FOXQ1FOSCOL4A3TMEPAIGUCY1A2CLULEPREL2LYPDC1RASGRP3TMEM46OLFML2ARGS5PLATMASKSCARA3DISC1SPFH2FOXP1FSTL4NPTX1CDK6FAM211BGPR56OR51B4SERPINE2ATP9BFZD10CR597240NFKBIZCRLF1ALPLSQLENALP1TGFBR1MGC4294COL4A4KLK1FAM101BSLC7A13PGCPLOC155060MCTP2SGKFN1EGR1ANKHSDC2RDH10XYLT1TGFBIFRYBAPX1TGFB1HBG1EDIL3SLC38A5TRPM4PMP22FLJ21986NR4A1ADAMTS5XAGE2TSHZ2INSIG1RGS22KCNQ1HMGCS1MYO1ALOC284542PTPRB
Genes (209): A2M ABCA1 ABCG2 ADAMTS5 ADAP2 ADD3 ADGRG1 ADGRG6 ADPRHL1 AGRN AGT AKR1C3 ALPG ALPL ANKH ANOS1 APOL3 AREG ATP9B BBS5 BLOC1S1 BTN3A1 BTN3A3 C1RL C3 CA8 CACNA1D CALHM6 CAMSAP2 CASP1 CDK14 CDK6 CFB CGREF1 CHST2 CHST6 CLGN CLU COL4A3 COL4A4 CPM CPQ CRLF1 CSAG1 CSAG3 CSTA CT55 CXXC4 DACH1 DCN DEFB1 DENND1C DIAPH2 DISC1 DOCK11 DUSP26 DYSF EDIL3 EGR1 ERLIN2 FBP1 FN1 FOS FOXN4 FOXP1 FOXQ1 FRY FSTL4 FXYD3 FZD10 GLRX GPNMB GRAMD1C GUCY1A2 H1-2 H1-4 H2AC11 H2AC18 H2AC20 H2AC7 H2BC12 H2BC12L H2BC13 H2BC14 H2BC15 H2BC17 H2BC3 H2BC5 H2BC9 H3C4 HBG1 HERC5 HERC6 HKDC1 HMGCS1 IFI16 IFI27 IFI44 IFIH1 IFIT1 IFIT2 IGFL2 IL20RB INSIG1 INSYN1 IPO13 ISG15 KCNQ1 KLHDC9 KLK1 KLK10 KRAS KYNU LCN2 LGALS8 LMO2 LRRC75B LYPD1 MCTP2 MIB2 MYO1A NAALAD2 NANOS1 NFKBIZ NKX3-2 NLRP1 NPTX1 NR4A1 OASL OLFML2A OR51B4 P3H3 PADI1 PAG1 PCDHB5 PHEX PJA1 PLAAT1 PLAT PLBD1 PLCG2 PLEKHA4 PLK2 PLPP7 PLSCR4 PMEPA1 PMP22 POF1B POPDC2 POPDC3 PREX1 PSD3 PSMB9 PTPRB RAD9B RADIL RASGEF1A RASGRP3 RBP4 RDH10 REEP6 RFLNB RGS22 RGS5 RIGI RIMS4 RSPH1 S100A3 SAA1 SAMD9L SCARA3 SDC2 SECTM1 SELENOP SEMA5A SERPINA5 SERPINE2 SGK1 SHISA2 SLC1A3 SLC22A4 SLC38A5 SLC5A10 SLC7A13 SMIM1 SMIM3 SOX2 SPACA9 SPINK5 SQLE TAF11 TCEAL2 TDRD9 TFCP2L1 TGFB1 TGFBI TGFBR1 THEMIS2 TMT1A TP63 TPO TRPM4 TSHZ2 UBD UNC5B XAGE2 XYLT1 ZMAT1 ZNF521
